Gene lists read by software from the paper's tables and supplementary files (Rummagene). Names were converted to human gene symbols, whatever the organism studied; row order is not kept.

Genes (5): NPPB, GAPDH, NPPA, MYH6, MYH7
Column: IPHB_62_2354335.nxml-Table_1-Gene

Genes (20): KDR, AR, EGFR, MMP3, MTOR, ESR1, MMP1, PTGS1, RET, ADORA3, RAF1, ABL1, PPARG, PIK3CA, BRAF, ADORA2A, ADORA1, ADORA2B, MMP2, ALDH2
Column: IPHB_62_2354335.nxml-Table_3-Gene

Paper: PMC11123502
